Source: Rummagene, which extracts columns of genes from supplementary tables. Genes are given as human symbols even where the study used another organism, and not in the table's order.

Genes (39): SLC35D3, ZG16, CD177, CTHRC1, GUCA2A, ABCG2, GCG, CA1, MMP1, CKMT2, CA4, CA2, MMP7, SLCO1B3, CST1, AQP8, KRT23, ADH1C, CXCL3, HSD17B2, CLCA4, INSL5, MT1M, GUCA2B, CLDN2, COL11A1, LY6G6D, FOXQ1, MMP3, CLDN1, MS4A12, CDH3, BEST4, EPHX4, CLCA1, PKIB, CEL, CLDN8, DPEP1
Column: mmr-20-02-1259.nxml--Genes
Caption: The top 20 down- and upregulated DEGs from the four datasets are listed in **Table II**  Top 20 down- and upregulated overlapping DEGs in GSE113513, GSE9348, GSE22598 and TCGA were screened by intersected analysisAQP8CLCA4GUCA2BMS4A12GUCA2ACA2ABCG2CLDN8GCGZG16PKIBCA4BEST4CA1MT1MCD177HSD17B2INSL5ADH1CCLCA1FOXQ1KRT23LY6G6DMMP7CDH3MMP3CST1CRNDEDPEP1MMP1EPHX4CTHRC1CLDN1CELCLDN2SLC35D3COL11A1CXCL3SLCO1B3CKMT2

Paper: PMC6625394
